Paper: PMC10855727
Source: Rummagene, which extracts columns of genes from supplementary tables. Genes are given as human symbols even where the study used another organism, and not in the table's order.

Column: diagnostics-14-00287.nxml-Table_3-Gene
Genes (9): AKT1, CDH1, CDKN2A, FLT3, NOTCH1, PIK3CA, PTEN, RB1, TP53
